Gene lists read by software from the paper's tables and supplementary files (Rummagene). Names were converted to human gene symbols, whatever the organism studied; row order is not kept.

Genes (5): C5, C2, C3, C6, C4A
Column: 1471-2334-4-31.nxml--Variable
Caption: The direct medical costs of interventions (Table **2**)  Input values for the costs in the model.§C1C2C3C4C5C6

Paper: PMC517713
